Paper: PMC6389718
Gene lists read by software from the paper's tables and supplementary files (Rummagene). Names were converted to human gene symbols, whatever the organism studied; row order is not kept.

Column: Table_2.xlsx-res_network-gene1
Caption: biological functions of circRNAs, we merged the potential ceRNA network with the PPI network (**Supplementary Table S2**)  The potential ceRNA network merged with the PPI network of circRNAs  Click here for additional data file
Genes (435): ABCD2 ACKR3 ACO1 ACSL4 ADORA2A ADPRH ADPRS ADRB2 AFF3 AGFG2 AGRN AIM2 AKAP8 ALDH1B1 ANKRD22 APOA2 APOBEC3G APOL6 AREG ARHGAP25 ARRDC3 ATF3 ATG2A ATXN1L BACH2 BBS10 BLZF1 BMI1 BMX BOLA1 BPNT1 BRPF3 BST2 BTG3 BTLA BTN3A1 BTN3A3 C14orf119 C1QA C1QB C2 C3AR1 CARD6 CARD8 CASP1 CASP10 CASP4 CASP5 CCL2 CCNK CCR1 CCR2 CCR5 CCRL2 CD180 CD274 CD69 CD83 CEBPD CENPQ CFH CFL2 CHCHD4 CHRNB2 CIC CKS2 CLEC12B CLEC6A CMKLR1 CMPK2 COL19A1 COMMD3-BMI1 COPB2 CPT2 CSNK1D CTSL CTU1 CX3CR1 CXCL10 CXCL8 DAXX DCTN5 DDIT4 DDX28 DDX60 DDX60L DHFR2 DHX58 DNAAF10 DNAJB4 DNMBP DSP DUSP1 DUSP2 DYNLT1 EDN1 EGR1 EGR2 EIF4A1 EIF4A2 EIF4EBP3 EMP1 ENC1 EOMES EPSTI1 ETF1 ETV7 EXOC1 F2RL1 F8A3 FADD FAM217B FASLG FBXO38 FBXO6 FCGR1A FECH FMNL2 FOS FPGT FPR3 FRMD3 FUT4 GALM GALNT3 GALNT4 GATA2 GBP1 GBP3 GBP4 GBP5 GCNT1 GEMIN5 GEMIN6 GIMAP1 GIMAP4 GIMAP5 GIMAP6 GIMAP7 GIMAP8 GIN1 GNAL GNG7 GOLPH3L GOPC GPR68 GRAMD1B GRPEL1 GTF2E1 GTPBP2 H3C1 H4C14 H4C15 HBD HECW2 HEMK2 HERC5 HERC6 HESX1 HIC2 HK3 HOMEZ HOXA1 HRH4 HSPA1B HSPA6 HTATIP2 ICA1L ICAM1 ICOSLG ID1 IFI16 IFI27 IFI35 IFI44 IFI44L IFI6 IFIH1 IFIT1 IFIT2 IFIT3 IFIT5 IFITM3 IFNK IGLL5 IKZF5 IL2RA IRF2 IRF5 IRF7 IRGQ IRS2 ISG15 ISG20 IWS1 JAK2 JOSD1 JRKL JUN KBTBD6 KBTBD7 KCNE1 KCNE3 KCNH7 KCNJ15 KCNJ2 KCNRG KCTD21 KIAA0319L KLF10 KLHDC8B KLHL15 KLLN KMT2B KRT1 KY LAMB3 LAMP3 LGALS3BP LHFPL2 LIN52 LIPM LIPN LMNB1 LPAR1 LRIF1 LTF LY6E MAFF MANEA MAP2K6 MARCO MCRIP2 MDFIC MED18 METTL13 MICA MNDA MOAP1 MOSPD2 MPZ MRPL35 MRPS31 MS4A4A MS4A6A MS4A7 MT2A MX1 MX2 NCOA7 NDUFA8 NEXN NFKBIA NFKBID NFKBIE NFKBIZ NLRC4 NMNAT1 NR1D2 NR4A2 NRBF2 NT5C3A NUDT4 NUDT7 OAS1 OAS2 OAS3 OASL OAZ2 OBI1 OR2W3 OSBPL10 P2RY14 PAQR8 PARP12 PARP14 PARP9 PAX5 PCBP2 PDCD1LG2 PDE4D PDGFRB PDPR PER1 PFKFB3 PHF11 PHF13 PIGM PLAGL2 PLAU PLCL1 PLK3 PLSCR1 PNPT1 POC1B-GALNT4 POC5 POFUT2 POLH POM121C PPIF PPM1K PPP1R16B PPP1R3D PRKACA PRMT2IP PSMB9 PTGS2 QNG1 RAB3GAP2 RASSF4 RIGI RIN2 RMI1 RMI2 RNASEL RNF138 RNF146 RNF182 RPF2 RPL7A RPS2 RSAD2 RSBN1L RTP4 S100B SAMD4B SAMD9 SAMD9L SAP30 SCYL3 SELL SESN2 SETD1A SF1 SFN SIAH2 SIGLEC1 SIK1 SIRAL2 SLC14A1 SLC5A3 SLCO3A1 SLFN12 SLFN5 SMDT1 SNCA SOCS1 SPATS2L SPTB SPTLC2 SREK1 SRRM2 ST3GAL6 ST6GALNAC3 ST8SIA4 STAT2 STK38L TAS2R40 TASL TCF7L2 TCN2 TCOF1 TDRD7 TENM1 TGIF2-RAB5IF TICAM1 TIMM10 TIPE2 TMEM158 TNFAIP3 TNFAIP6 TNFRSF12A TNFRSF13C TNFSF10 TNFSF13B TNFSF14 TOMM40L TOR1B TRAFD1 TRIM13 TRIM21 TRIM22 TRIM27 TRIM34 TRIM5 TRIM56 TRIM6 TRIM68 TRIM69 TRIP11 TRMT1L TTC16 TTC4 TYMP UBE2L6 UBE2W UFD1 UTP14C UTP6 VAMP2 VASN WDR89 WSB1 XAF1 YAE1 YOD1 YY1 ZBP1 ZBTB10 ZBTB3 ZBTB38 ZC3H12A ZDHHC13 ZFP3 ZKSCAN4 ZMIZ1 ZNF181 ZNF197 ZNF200 ZNF234 ZNF260 ZNF28 ZNF322 ZNF347 ZNF385A ZNF394 ZNF449 ZNF594 ZNF616 ZNF641 ZNF691 ZNF701 ZNF780A ZNF780B ZNF865

Column: Table_2.xlsx-res_network-gene2
Genes (287): ABCD2 ACKR3 ACO1 ACSL4 ADORA2A ADRB2 AIM2 ALDH1B1 AMPD2 APOA2 AREG ATF3 AZU1 BACH2 BAZ1A BCL3 BLZF1 BNIP1 BPGM BRPF3 BST2 BTLA BTN3A3 C1QB C2 C3AR1 C5 CARD16 CARD6 CARD8 CASP10 CASP4 CASP5 CCL2 CCR1 CCR2 CCR5 CD274 CD69 CD79A CETN3 CHMP5 CHRNB2 CIC CLEC12A CMKLR1 CMPK2 CNTF COPB2 CPT2 CSNK1D CTSL CX3CR1 CXCL10 CXCL8 DAXX DCTN5 DDIT4 DDX60 DDX60L DHFR2 DHRS9 DHX58 DNAJB1 DNAJB4 DUSP1 DUSP2 EDN1 EGR1 EGR2 EIF4A1 EIF4A2 EIF4EBP3 EOMES EPSTI1 ETF1 EXOC3L1 F2RL1 FADD FASLG FBXO33 FBXO34 FBXO6 FCGR1A FOS FPR3 GADD45G GALM GBP1 GBP3 GBP4 GBP5 GCNT1 GEMIN6 GIMAP1 GIMAP2 GIMAP4 GIMAP5 GIMAP6 GIMAP7 GIMAP8 GNAL GPR84 GRPEL1 GTF2E1 H1-6 H2AC15 H4C14 H4C15 HBD HECW2 HEMK2 HERC5 HERC6 HGF HIC1 HOXA2 HRH4 HSPA1B HSPA6 HTR2B ICAM1 ID1 IDH1 IFI16 IFI27 IFI44 IFI44L IFI6 IFIH1 IFIT1 IFIT2 IFIT3 IFIT5 IFITM3 IFNK IL2RA IL5RA IPO4 IRF2 IRF5 IRF7 ISG15 ISG20 JAK2 JUN KBTBD6 KBTBD7 KCNE3 KCNJ2 KCNRG KRT1 LAMP3 LAP3 LGALS3BP LMNB1 LMO2 LPAR1 LY6E MAFF MAPKAPK2 MARCO MDFIC MED18 MEF2D MOV10 MRM1 MRPS31 MS4A6A MS4A7 MSR1 MT2A MX1 MX2 NDUFA8 NDUFAF1 NFKBIA NLRC4 NR1D1 NR1D2 NR4A2 NR4A3 NT5C3A OAS1 OAS2 OAS3 OASL OBI1 OR52K1 P2RY14 PAPOLG PARP10 PARP12 PARP9 PAX5 PCBP2 PDGFRB PDK4 PER1 PHF11 PIGC PLAU PLSCR1 POLH PPM1K PPP1R3B PRKACA PSMB9 PTGS2 RAB39A REC8 RIGI RMI1 RMI2 RNASEL RNF146 RPF2 RPP25L RPS2 RSAD2 RTP4 S100B SAMD9 SAMD9L SELL SERPINB8 SERPIND1 SETD1A SFN SIAH2 SIK1 SLAMF6 SMDT1 SNCA SOCS1 SPTLC2 SRRM2 ST6GAL1 ST6GALNAC3 ST8SIA4 STAM2 STAT2 TAGAP TAP1 TCF7 TCN2 TDRD7 TIMM10 TIMP2 TNFAIP3 TNFAIP6 TNFRSF12A TNFRSF13C TNFSF10 TNFSF13B TOR1B TRAFD1 TRIM13 TRIM21 TRIM22 TRIM5 TRIM56 TRIM6 TRIM6-TRIM34 TRIM68 TRIM69 TRMT1L TTC16 TTC4 TYMP U2AF1 UBE2L6 USP18 UTP6 VAMP2 VASN WDR74 WSB1 XAF1 YAE1 YOD1 YY1 ZBP1 ZNF175 ZNF385A ZNF397 ZNF41
